Paper: PMC4029308
Gene lists read by software from the paper's tables and supplementary files (Rummagene). Names were converted to human gene symbols, whatever the organism studied; row order is not kept.

Column: 1757-2215-6-88.pdf-1-Node
Genes (9): CDK2, SPDL1, CENPC, CENPI, CENPH, CENPE, B9D2, KNL1, AHCTF1
